Source: Rummagene, which extracts columns of genes from supplementary tables. Genes are given as human symbols even where the study used another organism, and not in the table's order.

Genes (8): HAMP ALOX5 HMOX1 ATF3 CEBPG NCF2 CAPG MAP3K5
Column: KCBT_26_2529643.nxml-Table_1-Gene

Genes (8): NGB RPL8 RRM2 RGS4 SESN2 OXSR1 SLC1A4 PRDX1
Column: KCBT_26_2529643.nxml-Table_1-Gene_1

Genes (7): SLC2A1 SLC2A3 TF STEAP3 SLC40A1 XBP1 VEGFA
Column: KCBT_26_2529643.nxml-Table_1-Gene_2

Paper: PMC12239816
